Paper: PMC2753257
Gene lists read by software from the paper's tables and supplementary files (Rummagene). Names were converted to human gene symbols, whatever the organism studied; row order is not kept.

Column: v1.xml-Table_1-Gene
Genes (13): ASCL1, GAPDH, GATA3, GFAP, GUSB, LMX1B, NTRK2, PPIA, SHH, SLC6A4, TBP, TPH2, WNT3

Column: v1.xml-Table_2-Homeobox_Binding_and_Transcription_Factors
Genes (30): AFF2, BLZF1, CUX1, DACH1, DKK1, DKK3, DVL3, FOXF2, HOXA3, HOXC6, HOXD10, HUS1, ID1, ID2, MEF2B, MITF, MNT, NANOG, NCOA6, NPM1, PAX6, PBX1, PHC1, PHC3, SALL1, SOX11, SOX9, TCF12, TNFRSF12A, ZIC2

Column: v1.xml-Table_3-Growth_Factors_Receptors
Genes (22): ANGPT1, BAX, BMPR2, BST2, CRABP1, CSF1, FGF2, FGFR1, FGFR2, FST, FZD4, IGFBP3, IGFBP5, IGFBP7, ING3, LPIN1, MTSS1, NRP1, NRP2, SFRP2, SMAD5, VEGFA

Column: v1.xml-Table_4-Brain_Neural_Specific
Genes (30): ADAM10, CHL1, CHRDL1, CRIM1, CTNND2, DCX, ENC1, FEZ1, GAP43, GAS7, INA, MDK, NCAM1, NRXN1, NRXN3, NTRK2, OLFM1, PAFAH1B1, PALM, PCDH1, PCDH18, PCDHB9, PES1, PLXNA2, PTN, ROBO1, ROBO2, SEMA6D, SLIT2, STMN2

Column: v1.xml-Table_9-Gene
Genes (14): ASCL1, CRABP1, DCX, FGFR2, GAP43, GATA3, IGFBP5, NANOG, NCAM1, NTRK2, PTCH1, SLIT2, SOX11, VEGFA
